Paper: PMC12666803
Source: Rummagene, which extracts columns of genes from supplementary tables. Genes are given as human symbols even where the study used another organism, and not in the table's order.

Column: main.nxml-Table_2-Unnamed_3
Genes (9): ANAPC10 SMAD1 HHIP ABCE1 OTUD4 EDNRA IL15 MGAT4D RNF150
